Paper: PMC10628000
Source: Rummagene, which extracts columns of genes from supplementary tables. Genes are given as human symbols even where the study used another organism, and not in the table's order.

Column: Table_3.XLSX-monocle2_6_pseudotime_clusters-Unnamed_0; Table_3.XLSX-monocle2_6_pseudotime_clusters-gene
Caption: a pseudo-time sequence, whereby markers distinctive to these subsets were utilized for cell categorization (**Supplementary Table S3**)  Click here for additional data file
Genes (41): GOLGA4, NAV2, SPP1, RNF149, FMN1, CACNB4, SIPA1L1, KHDRBS3, TMEM163, LIMK2, SLC1A3, CPEB4, CD163L1, SLC11A1, RASGEF1C, PRDM11, SYNDIG1, DPYD, DSCAM, FRMD4A, ACSL1, CD163, CEMIP2, RTTN, CX3CR1, P2RY12, PPARD, SORL1, SFMBT2, TBC1D14, MICOS10, ANKRD44, PTPN2, NAV3, GRID2, ETV6, SRGAP1, F13A1, FKBP5, NAMPT, HAMP

Column: Table_2.XLSX-Sheet1-DAMPs-associated_genes
Caption: **Supplementary Table S2**  Click here for additional data file
Genes (30): FPR2, CLEC9A, TLR3, HSP90AA1, TREM1, TRPM2, AIM2, AGER, ROCK1, BCL2, CALR, CLEC7A, FPR1, TLR4, CGAS, PANX1, LRP1, CASR, IFIH1, CLEC4E, HSPA4, RIGI, P2RY2, IL33, IL1A, P2RX7, PPIA, TLR9, NLRP3, TLR2
